Source: Rummagene, which extracts columns of genes from supplementary tables. Genes are given as human symbols even where the study used another organism, and not in the table's order.

Genes (1614): TSPAN33, FAM156A, FUOM, COL16A1, CD28, MT-ND5, PTPRB, IFIT3, SET, ROBO3, NPR2, TNFRSF9, SDC3, QTRT1, SLC26A3, ULBP1, GLIPR2, NIPSNAP1, CD96, GALNT3, TLE6, RUMY1, SERPINI1, PNMA2, CIMAP1C, PTP4A3, SLC7A8, CARM1, HOXA13, IFI27, KLHL31, PRR15L, FBXO27, WDR4, TM4SF4, KIF1A, PLIN2, TAGLN, B3GNT3, CRB2, CALHM5, MYO18A, RNF223, CD24, PLCXD2, FXYD3, SPTB, SLC16A3, PLA2G3, C1orf21, EIF2B3, POTEE, ASPHD1, SLC16A4, IL6R, HMOX1, RGS16, SLC7A4, ADH6, ABCB4, ALPG, MOB3C, SAMD9, INSIG1, FAM43B, LPCAT4, MT-ATP6, ESR2, CYP26A1, DUSP9, LSMEM1, CCDC71L, ZNF528, GOLGB1, CSTA, NXPH4, H2AC11, ARHGAP45, SLC6A9, PPBP, EEF2KMT, MRGPRX1, FRMD3, DSP, AMIGO2, SPRY4, SGK2, ABCG1, SCD5, SLC2A12, PLAAT4, SPAG4, GRM2, CLMN, CA12, ZNF438, KRT81, ACTBL2, SCN4B, PUM3, CEP85L, ZMYND10, MR1, DOCK11, ANG, MFSD6, ZCCHC24, SERPINC1, GDPD5, SPDEF, C12orf56, MPIG6B, MKRN2OS, TMTC2, SKOR1, H4C9, PLAC8, MVD, LHX5, KLHL29, CLC, ERO1A, FBXL16, IL1RAP, ADH4, NUDT3, SLC6A12, DSE, INHBB, KIAA0040, PDIA2, SLC25A34, TBC1D17, HYLS1, REPS2, APOL6, MFNG, ENTPD2, GOLGA7B, ADAMTS9, MAPK8IP2, FXYD5, DIRAS1, SEMA6C, SLC4A11, VIPR1, B3GNT4, KIAA1549L, RHBDL1, IKZF3, LOX, TRPM2, PAK1IP1, YPEL5, CDKN1C, P2RX1, ENPP5, DACT3, MRTO4, SLC9A5, RASGRP2, TMEM145, GABBR1, BTN3A1, MRPL19, HPN, CEACAM1, BAIAP3, CFAP44, ARHGDIA, PRODH, OLR1, CKAP2, OSR1, TXNIP, TNXB, LZTS3, DUSP1, SPNS2, MT-ATP8, ANAPC15, VPS37D, PPP1R36, PDE10A, CP, MAFA, GTF2H2C, N4BP3, SCN5A, ZNF548, APOL2, TMEM86A, ZNF385C, CDC20, FADS6, SLC30A3, SLC35E4, CDH24, SNPH, SLCO2A1, TUBA3E, NR4A2, GATA2, BNIPL, NPNT, SMIM24, BIRC3, INMT, LIN28B, CDH16, VIT, CLDN2, RTN4R, FLT1, RAC3, DNAH6, CHAC2, LPAR5, MYOZ1, LONRF3, AKAP12, DUSP4, APOA5, SEC14L5, CAV1, PPCDC, MT1A, DDIT4, ACACB, SLC8A2, LGALS4, CD83, PRSS53, AIFM3, C1orf116, AOAH, OSR2, NPHS1, PRNP, SPN, KCNMB4, TIGD2, CIDEC, AOC1, PPFIA4, C17orf78, GPR37L1, DTNA, CYB5A, PLAG1, TBC1D30, ADRA2A, KCNH2, HGH1, PIF1, RNF183, PPEF1, CISD3, PLP1, TMPRSS13, FZD4, LSP1, CYP27A1, TLR3, PRDM13, GUCA2B, ALS2CL, MUC1, LPIN2, SMIM32, ANKRD37, ADAMTS15, ZNF880, CEACAM5, NALF2, PLK3, SPIN4, KNSTRN, MT-ND6, POLR3G, ANKRD35, PCSK9, DLX1, TIPIN, POTEF, RRP15, PLA2G4D, NR2E1, VWDE, PKDCC, FRA10AC1, TP53INP2, TACSTD2, MMP28, IFFO1, NMNAT3, PAM, LRRC10B, NARF, DNAJC12, KIF20A, KRT5, BNIP5, PPP1R3G, CXCL17, PLEKHA6, RCBTB2, BMP6, H2BC9, COL26A1, ENTREP1, FBXO32, APAF1, SNX25, SORL1, B3GNT8, STOX2, RNFT2, ARMH4, CCNB1, CD300C, SH2B2, MAP1B, KDM3A, PTK6, NTHL1, P4HA1, PLXNA2, PPP1R3B, PTPRN, POFUT4, DUSP5, AKNAD1, PIGZ, HEPACAM2, CEMIP, MAFF, BDKRB2, SOCS2, SOX8, DKK4, B4GALNT1, FGF19, ENO2, WDR35, GFI1, TMPRSS6, SCUBE3, RTN4RL1, BMP4, DNAJC17, PLAUR, PMEPA1, MYO7B, TNFSF15, RHOD, SLC15A1, CEP55, ZSWIM4, H2AJ, CYS1, PDZD7, ERICH2, PIP5KL1, SLC38A3, CCDC86, GBE1, FJX1, GBP2, ARHGAP42, CCRL2, BNIP3, NT5DC4, FBXL20, MTHFD2, MACROD1, PLAGL1, MAPRE3, ACSS2, SPOCK2, PLEKHD1, RFLNA, ARTN, ERRFI1, TIMP2, ZIC2, NKD1, RASSF5, MUC17, RAB3A, H2BC5, GFPT2, HLF, FAM117B, SLPI, AKAP7, SLC9A4, KICS2, S100P, TMEM126B, PLOD2, ATPSCKMT, CHST7, NUPR1, ZNF239, GLB1L, NFIX, SLC52A3, BAAT, SMIM38, MEIS3, ERO1B, KLF2, SRMS, KIF3C, P4HA2, KRT15, DCTPP1, TOB1, SSBP2, TIPE1, TCHH, PGM2L1, RNF152, BFSP1, MLXIPL, WDR72, LGI2, GREP1, SLC22A17, SH3TC1, TSACC, ARHGEF28, SIX2, FAM131B, DDC, HTRA1, PCK1, PINK1, MAML3, SCARF1, NBL1, GJA3, FSCN1, SERPINE2, CDKN3, FARSB, NRXN3, SCEL, PIK3AP1, ARHGAP22, SAMTOR, CDKL2, SAMD14, NEB, SEPTIN6, HGFAC, IL15, VWA7, S1PR2, PTK2B, TNNI2, GTF2H2, NATD1, AHNAK2, IPO4, FOSB, VASH2, SNTA1, ISM2, RASSF10, CRISPLD2, UTP20, PCP2, TM6SF2, SRGAP2B, CENPA, RNF19B, CDH23, RIT1, ALOXE3, CHORDC1, ACAP1, CSDC2, MEX3B, TUBA1A, PNO1, CACNA1G, ANKRD55, ZNF488, PGM1, STING1, NHLRC1, CACNB3, DUOXA2, PPP1R14C, NPR1, GPR157, ATP2A3, KIAA0319, IQCN, TFF1, SLCO4A1, CGB7, KIAA0513, FBLN5, COL9A2, SYTL3, TMCC2, HBA1, C8orf58, DNAI1, SSTR2, NTN1, SLC4A3, PDCD4, NKPD1, SLC37A1, NDRG4, ADM2, VARS1, TRIM54, FSIP1, USH1G, LHX2, ATOSA, ATP6V1C2, FOS, RSAD1, ACE, DENND2C, CALHM3, YPEL3, ISYNA1, AZIN2, SCX, SERPINB8, NR1D1, OSCAR, MRC2, ETS1, KIF5A, RAP1GAP, ULK1, DOK3, EFNA1, IFIT2, ABCA2, EPHX4, TMCC1, DNAH12, HDAC5, CCDC184, ELOVL4, RNLS, ZFYVE1, MVP, LPIN1, PAQR5, ENPP1, IKBIP, LDAF1, NOS3, B3GNT7, ARLN, AFAP1L2, CARD9, CLIC5, NR4A3, ALDH1B1, SRPX, TDO2, CHRM4, MAPK15, LDHA, TMEM92, PLK1, CCDC183, NKX1-2, SLC39A2, CCDC136, PCMTD1, ERFE, MRPL12, NUP35, LGI4, ANKRD31, TUBAL3, LY6G6C, PLEKHM3, BEND3, GDF3, NUDC, B3GALT5, WNT11, NRIP3, FNIP2, NTF3, ZC3H12D, BHLHE40, SP140L, DKK1, DEPDC1, KIF5C, CATSPERB, APELA, MAT1A, RPS6KA2, OPN3, ZNF329, COL17A1, IFIT1, LNP1, HMMR, DYSF, GPA33, H2BC12, LRFN1, ISG15, H2AC6, IGFBP4, PNRC1, ECM1, KIF26A, HOXB13, DLX2, ABCB9, FNDC11, CLSTN3, ATP2B4, PPP2R5B, HRNR, GOLGA8A, IGSF23, PBXIP1, PADI2, GLI2, EXPH5, LGSN, CCDC187, H3C8, ENDOU, RRS1, BACH2, RNF103, NSG1, CEACAM7, STX1B, PARPBP, DYNC1I1, NPC1, SLC25A27, HPCAL4, LIPA, HAS3, GUCA2A, TERT, GCSAM, INHBA, H2BC8, GNG2, RTL5, PDE2A, TRIM29, PPP1R15A, ADGRG5, NRXN2, ARHGAP28, TCN2, STXBP1, OVOL1, MEGF9, PFKFB4, SCLY, BSND, LYAR, HMGB1, TIMM10, GEMIN5, IFIT5, GDPD2, KRTCAP3, SLC25A15, ATG9B, NEXN, SUMO3, WDR3, GPR146, MBNL2, EDN3, ISX, DNAJC15, AFM, VKORC1, BCO1, C22orf23, CAVIN3, STAMBPL1, PABIR1, UNC13C, PRRT2, SHANK3, SBF2, SHISA8, MXD4, SLC27A1, TTBK1, APOL1, SOCS3, ZBTB46, RORA, SYT14, GPX2, KPNA3, ABCA5, LYPD3, HBP1, ZNF160, MYH15, FAM171A2, SUSD2, FZD2, CA9, UBXN11, ZNF292, TPPP, TPBGL, SNAI1, ARHGAP31, MAOA, WIPI1, CNNM4, PSCA, VNN1, RIMKLB, GNAO1, MRPL20, LEF1, MYO7A, STYK1, CYLD, MORN3, AGBL3, PRRT4, PKHD1, ARHGAP11A, BBX, GABRA2, EMILIN3, SMAD9, KDM8, TEC, RAD9B, TSPYL2, PLEC, GRAMD2A, CTH, SHISA6, GJB3, VASN, NOX1, UNC5CL, COQ3, EXOSC6, TYMP, FRAT1, NOC4L, ATXN1, C6orf163, RPL17, RIPOR3, PHEX, LRP1, RAPGEF3, HOMER2, ERICH4, DOK7, SLC33A2, HECTD2, PDLIM3, TPK1, SESN2, TANC2, PCP4, SMIM35, CDYL2, FYN, HGD, FGR, NDRG1, TFCP2L1, ABTB2, CTU2, RARB, ELF3, FYB2, NPAS2, OSGIN1, N4BP2L1, IQSEC2, GSDMB, RUNX3, PIK3IP1, NFE2L1, KRT6A, METTL5, PDK3, PRF1, MT-CO3, TP53I11, FAM234B, VEGFA, PXDN, LAMP3, TFAP2C, TCIRG1, EID2B, CDKN1A, CHRD, PTGES, ELOVL3, SRC, HSPA6, HSPA1L, TNFAIP8, EFEMP2, TMEM121B, HR, PPP1R35, NPAS1, LDHB, NUP62CL, TINAGL1, LMNB1, KLF4, ZBTB2, B4GALNT4, QSOX1, ZP3, ACKR2, CDA, RPL39L, PLB1, IFI6, ANGPTL4, ZBED2, IPMK, EPS8, UBE2C, ZCCHC18, GSTA1, HELZ2, TMEM255B, PIWIL1, BTBD19, HTRA3, HAP1, RPIA, CAPN5, NYAP2, ELK3, RPS6KA5, AJM1, KTI12, RIMS4, STEAP1, TIMP1, LPO, PHACTR3, RILP, APOA4, TMEM59L, TUBB3, LRRCC1, GPR153, TCP11L2, PLPP2, SLC35D3, ZNF350, RUVBL1, PNPLA2, GCGR, CD109, CHAC1, RELT, C11orf86, GPC4, IRAG1, IDNK, ZNF470, SLC2A5, INSIG2, RAB11FIP5, HNRNPU, HHLA2, KCNK6, CXCR4, TRNT1, SLC1A3, SMPD3, AADAC, EHHADH, ALPK3, FOXA1, LAMB3, TG, PHGR1, NOTCH1, NCF2, CSPG5, PTAFR, MRPL24, SCFD2, ZNF737, SP6, CEBPB, DTD2, DMBX1, HMGB3, CDKN2D, DLK2, GYS1, THAP11, AGO4, SYNE3, ROR1, TXK, RAB6B, TOP2A, UNC5B, ATIC, EGLN1, ERVMER34-1, RRAGD, SEMA4B, BIN2, KIF23, ZNF550, STON2, HK1, LNX1, LIPH, DAPK1, INSR, PDZK1IP1, PCDH1, SETBP1, PLXND1, SLCO4C1, IL34, MSANTD1, APOBEC2, ING4, SLC34A2, IL21R, AARSD1, KRT23, MAPK4, GUCA1B, MUC13, SCN1B, INHBE, RGS11, DNAJB9, GJB2, TOX3, EVPL, CLRN3, MTURN, DIMT1, ZFP14, GPX8, PANX2, PRICKLE1, COL5A1, LOXL2, FRMPD1, DLL4, AKT3, FOXD1, B3GAT1, UROD, ATP8B2, CAPN8, SLC41A1, SLC25A42, RARRES1, MEOX1, RHOF, INTS6L, LYPD5, GCNT3, RASGEF1A, TMEM74B, NXPH1, TBC1D7, PEX11A, ACER2, ZNF836, MTTP, PCP4L1, RND1, TINCR, HAVCR1, PHLDA3, ASNS, H1-2, PTGIS, OAS1, TMEM163, NFKBID, GPR137B, MBLAC2, ZNF559, DLGAP3, PIK3CD, SACK1D, IL10RA, LRRC61, ADTRP, EPOR, KCNK10, ZSCAN12, CLMP, CCDC102A, MARCHF3, KRTAP3-1, WDR54, ALDOC, ANKRD6, ACKR3, ZNF772, CARS1, EPPK1, GLCCI1, EPHB1, ABCE1, TAC4, ATR, EPAS1, AQP10, NYAP1, AURKA, HYAL3, XKRX, KCNJ8, CRIP2, CNN1, TMEM191C, RETREG1, CECR2, DNAH3, DQX1, AKR1C1, SYT8, CD14, C1QL1, CAPG, ADAT2, KDELR3, F2RL1, MAP1A, PGBD5, RNF122, TSPAN1, H3C10, TLR4, CYTH1, LRRC15, GLYATL1, STC2, DMXL2, QRICH2, H2AC20, PVRIG, UPK1A, HERPUD1, PNPT1, F2R, TAP1, VGLL3, CCDC170, OTUD1, ATF3, PFKFB3, MAPK11, EFNB3, ST3GAL4, DUSP10, RASL11A, CPT1A, HLA-E, LYPD6B, PRKAR2B, ZSWIM5, FEM1A, TRIB2, LAMC2, HSD17B6, MYEOV, COL6A2, ZNF654, GNAZ, PTPRH, PTGER2, SLC30A4, MYL9, OSBP2, CRYBG3, TMOD2, UFSP1, LGALS14, LNPK, GNB1L, EIF4E3, CHI3L1, PRSS36, ASAP3, PURA, CHPF, KAT6B, HLA-DMA, RBM20, LRRC49, MIB2, ADGRF4, CYP4F2, ARSJ, ADGRD2, RIMKLA, IGFBP6, NFATC1, STK32B, ITGA2B, ICAM1, USP54, CENPE, POLR1G, GDF15, HCN4, ARRDC3, GFOD1, SPSB2, MYBPH, TMEM40, CSF1R, CCL28, SPA17, KDM7A, AXIN2, HMGA2, CFAP410, MSRB2, GRAMD1C, ZDHHC11B, IRF7, ROPN1L, IGFBP2, TOMM40L, RHBDL3, RNF125, ACSL5, NKD2, TNFSF9, EEF1E1, MINAR1, FAM161B, NOS1AP, HK2, HOXB9, ITGA10, FKBP4, ADCY5, KRT80, FXYD6, RRAD, CSRP2, TRIQK, BTN3A2, TTYH2, CCNG2, PTTG1, GAST, GNRH2, NDUFAF4, NPTX1, STRA6, IL15RA, SHH, ADSL, NR3C2, C1orf226, TGM1, WSB1, SH3PXD2A, YPEL2, MYL11, VWA5A, NME2, HMBS, WNT1, GRHL3, MAB21L3, TESK2, FAM13A, ANKFN1, RRP9, MBOAT1, ARID5A, OLFML2A, MEP1A, COL28A1, PMAIP1, LIN28A, CCDC18, LRRC3, RNF128, TMEM154, GAREM1, ACTG2, ADGRD1, GPSM1, NKAIN4, PBX4, URB2, WFIKKN1, SUCO, HPDL, CD82, MAFB, JAKMIP3, PC, COA7, WNT9A, PLCD1, TNFRSF25, TRIM36, COL9A3, H2AC8, TSC22D3, PHF24, HOXA9, CREB5, TRIM21, KRT9, SLC2A2, CHIT1, IL1A, ANGPTL7, LGALS9, BCAR3, LRP11, SLIT3, SLC28A3, RAB6D, LTV1, SPRR2D, GPR83, ADCY10, AFAP1L1, ITGB2, DDIT4L, CPA4, HECW2, B3GALT9, FHL1, TRIM9, GDPD3, CFAP96, MX1, WDR47, RBP2, SDK1, LDHD, MARF1, FABP5, KDM4B, SPRR3, BTG1, ZNHIT2, CDH4, FAM162A, FLVCR2, CD300LF, CCL26, NAA15, TREML2, SLC5A6, HILPDA, NOP56, PNPLA8, ARHGEF4, KLHL24, MELTF, GBP3, SLC2A1, CCDC17, DSCAML1, TUBB4A, HSPA13, STEAP1B, INHA, DPYSL5, DLGAP5, TP53INP1, TRIM62, HBQ1, FSAF1, ACTB, DHRS2, BMP8A, NR4A1, PGK1, ZNF577, TROAP, TIAM2, PAMR1, GRAMD2B, HMX2, ACP7, DLX3, PITPNC1, MARS2, BEX3, CLEC3A, DIP2C, OSBPL6, FAM114A1, MXI1, CREBRF, HKDC1, EPHB3, ABCC5, UBE2E3, MFSD2A, ZNF699, BBC3, BHLHE41, SP110, ANKRD44, GPRC6A, NUCKS1, CALHM4, MCAM, HIVEP2, GADL1, PPP3CB, GPR162, HSPE1, ULBP2, R3HDML, CLGN, SPICE1, SEMA7A, GAMT, UBALD2, STEAP3, RPGRIP1, KCNJ14, RNF24, SLC25A35, GRIN3B, NACAD, WNT9B, NNMT, PTHLH, LUM, CNTFR, CCR1, SLC7A11, BOP1, TAF9B, SLC1A4, YEATS2, CRABP2, MROH8, PDZD4, PTPRE, HSPH1, BMAL1, DTD1, NIP7, PRMT6, IRF5, FHDC1, MICAL1, ARHGDIG, RNASE1, IL23A, SLC6A8, CCDC80, RBM43, SRSF1, LMBR1L, NOP16, PALM, HCRTR2, FIGNL2, ARHGEF39, P2RX2, TNS1, CRLF1, PSRC1, HSD17B8, ALDH1L2, TLL1, HRK, CCN3, LIMCH1, APLP1, AQP3, YPEL1, FDXACB1, LCK, MGLL, EFNA3, NIBAN1, H2BC11, CFAP45, SDCBP2, FCHO1, ITGA5, PLA2R1, MTMR8, SPATA6, CLIC3, CREB3L3, RPF2, SP100, AKR1C2, KRI1, DPYD, EML6, TGFB1, PDGFRL, PIGW, PLCH2, PRMT3, TMEM45A, NFIL3, PMEL, NRN1, BACE2, GPRC5A, LRRC75A, DMPK, CCDC69, CALCOCO1, AGMAT, NEBL, DCDC2, THAP8, TMOD1, AGPAT2, PSG8, EMP1, CLDN3, DHDH, C14orf132, HNRNPA3, C1QTNF2, MCRIP1, ORAI3, WDR45, STAT5A, FNDC4, SVEP1, PNCK, STARD9, BCCIP, BRIX1, GSTA2, ADAP2, FAM131C, CIART, ANKRD9, MLPH, HES2, OPTN, SOX2, RASA3, NEURL1, WNT2B, ERLN, HCN2, PRTN3, ADGRG2, BCL6, VPS36, MXD1, CRTC1, C2orf92, RAB40B, SFRP5, USP18, CCDC34, COPZ2, MICALL2, BIRC7, TRIM7, NECTIN4, FSTL3, RUNX2, WNT7B, FAM216A, TRERF1, COL4A4, HOGA1, CAD, CPS1, ADAM8, ABTB1, SLC25A29, MEF2D, HBEGF, WDR46, SEPTIN3, FGFBP1, MMP17, SCGN, ZNF571, SYNGR3, CLMB, C6orf52, FGG, JUNB, FANK1, TCAP, RASL11B, DACT2, TAF10, CFAP251, CKB, NDST4, PAPSS2, CBFA2T3, BRICD5, GABBR2, ARFGEF3, PLEKHA2, ARHGAP4, C17orf67, IFIH1, EEF1A2, PLAU, PTPRU, GABARAPL1, TMEM144, H1-0, KRABD4, LRP2BP, ISG20, TCAF2, RAI2, ZFYVE28, GRTP1, KCTD11, BNIP3L, MSMB, IQCK, CA8, ANKZF1, ITGB6, LRRC69, ACTL8, IL36RN, PEAR1, RHBG, MICB, RIOK3, WNT7A, HECA, RTN4IP1, SPRN, SOWAHD, FUT9, REEP1, MNMIP1, SEMA3G, TMCC3, NGFR, RADX, GSTA4, FAXC, ZDBF2, FOXO4, MAP3K15, ALDOA, ELAC1, HDAC11, MMP14, SHISA4, ERFL, CLDN4, DNAAF2, PTH1R, ADGRB2, GCFC2, KPNA7, PLAAT2, MT2A, TRAPPC2B, TBC1D3L, IRF6, UPK2, IRS2, PLEKHG5, PDK1, CYBRD1, ICAM5, PAG1, MST1, MT-ND3, PRRG4
Column: Table1.XLSX-uCaco-2_OD-The_full_list_of_differentially_expressed_genes_in_undifferentiated_Caco-2_cells_upon_oxyquinoline_derivative_treatment
Caption: Click here for additional data file

Paper: PMC8632048 (part 2 of 2)
